Gene lists read by software from the paper's tables and supplementary files (Rummagene). Names were converted to human gene symbols, whatever the organism studied; row order is not kept.

Genes (20): NID2, RUNX2, SPARC, COL5A1, BMP1, COL10A1, COL5A2, COL1A1, COL8A1, COL6A3, FN1, FBN1, TIMP1, THBS2, COL3A1, COL12A1, BGN, COL1A2, SPP1, SERPINH1
Column: med-2020-0405.nxml--Name
Caption: NID2, and COL8A1 (Figure 1b); these hub genes had a high degree of connectivity (**Table 2**)  The rankings of the hub genes based on connectivityFN1COL1A1COL1A2COL3A1BGNCOL5A2THBS2SPARCFBN1COL5A1SPP1COL6A3TIMP1SERPINH1COL12A1RUNX2BMP1COL10A1NID2COL8A1

Paper: PMC7706133
